Paper: PMC11397056
Source: Rummagene, which extracts columns of genes from supplementary tables. Genes are given as human symbols even where the study used another organism, and not in the table's order.

Column: 40104_2024_1083_MOESM4_ESM.xlsx-miRWalk_GO_BP_Cats_up_ET_day18-Unnamed_8
Genes (95): ZFP3, RNF125, MAP3K6, LIPC, MKRN3, SLC16A10, ETV4, TENT5C, PLEKHA4, USP44, MTR, SYCP3, TAF4B, KEL, CLEC4E, DNAJC27, PDLIM4, PTGES, IL6, CAMTA1, RADX, TNFAIP2, MOCS1, IDH3A, KRT18, CTNS, SEMA3C, PPL, AARSD1, PFKFB3, OSGIN1, VGLL1, PKP1, SYT9, WFDC1, GPR183, TEN1, PCYT1A, MOGAT1, ADAP2, CCDC68, SNAI1, MATN3, FBLN7, LYPD3, ARL13A, KIF27, PROCA1, MORN4, SRSF12, ARHGAP45, PKD2L1, CAT, GPD1L, MNS1, BCAR1, AGR3, ZNF521, ELF5, ZNF239, DPPA4, SMOC2, ALDH1A3, PIH1D2, PLEKHF1, ACSL4, COBL, HSD3B1, FMNL3, HSD17B11, EFHC1, SLC34A2, CNN1, PNLDC1, MTMR8, MLKL, RRAGB, SLC16A4, GMPR, TNS1, CELA1, ACSL3, LRRC2, CFAP157, KRT10, TMEM201, GNAT1, SLC10A1, PITPNC1, SLC28A3, WDR35, B4GALT6, RPGRIP1L, OXSM, PRXL2A

Column: 40104_2024_1083_MOESM5_ESM.xlsx-miRWalk_GO_BP_Cats_up_ET_day18-Unnamed_8
Genes (357): ZNF684, ATP6V1G2, ANO3, USP35, NIPAL1, FBXO45, EGR3, NME9, PRKAG3, TRIM59, ZFPM2, HUNK, ZBTB26, FZD7, ZNF782, SMCR8, INTS6L, CATIP, PGM2L1, EFR3B, PCDH7, SYDE2, LPCAT2, INPP4B, TRO, PARS2, FOXO3, PMEL, DOK5, TBC1D32, GAS2L2, SGPP2, FANK1, CPEB2, SLC9A7, GXYLT2, PKHD1, ICA1L, CECR2, KCTD12, POFUT4, GPR157, AMHR2, THRB, RGS22, TUBB1, FMN1, CCDC141, TRUB1, CFAP263, FAM168A, ADGRG6, GARNL3, FOXA2, SLC7A6, STOX2, PDPK1, LARP1B, ARHGEF38, EXD2, NRP2, KIRREL1, ZNF618, ROR1, ARHGAP42, PTPN14, TUB, SAMD8, LYST, ARHGAP32, SEMA3D, LOX, TGFA, SETD7, TAF4B, HECA, ITGA9, FOXN2, SLCO2A1, RET, LCOR, TEKT2, SLC16A6, VSTM2L, TRERF1, KCNB1, RASL10B, SOCS7, NTNG2, GXYLT1, NEK10, CACUL1, PNLDC1, GNAO1, YOD1, SLA2, TMTC3, DCDC2, INSYN2A, TAFA3, CLCN5, TAB3, MAP3K2, MAML2, PELI2, ROPN1L, FBXL7, HHAT, PHACTR2, PLAG1, PPP1R9A, POF1B, ZNF214, OTOP1, DHX33, KALRN, HRC, MTCL2, VANGL1, ACTC1, KMT2A, RASGRP2, DTWD2, GNAT1, ASGR2, PSD3, MTMR8, HGF, GRIN2D, AMER1, REL, WDR7, PEAK1, ZNF827, KCNN3, BNC2, ACER2, CHML, HK2, PRDM5, KCNAB2, HR, ATP7B, FCHO2, BICC1, RASSF2, SLITRK2, RASA2, MAP3K13, AR, HDAC9, HECW2, SPOPL, RNF144A, EPHA4, KBTBD6, ZKSCAN2, WDPCP, KRAS, CHL1, ADAMTS3, SLC7A4, IL18R1, DAGLA, ARHGAP44, ACAP2, SLITRK6, CCR5, PRELID2, MOSMO, CATSPER2, CDKL1, USP2, GMFB, HEG1, PYGO1, SOCS1, CFAP45, ZNF365, SSH2, NIPA1, TMEM198, SLC23A2, ARMC2, CEMIP, ABL2, GABRA4, ACE2, SLC7A1, NR6A1, NFAT5, PPM1J, RERG, GPR63, RIMS1, RGS6, METTL4, ZBTB6, SYCP3, FRZB, FZD5, INTU, BCL6B, SLIT2, CFAP43, PTPRD, GTF3C4, NFIA, NUDT6, RNF217, MAP3K21, ERN1, COL4A3, ARAP2, SLC9B2, HOMER1, INHBA, VANGL2, SPAG1, GCNT3, TRAM1L1, SYT2, GPAM, PTPN5, STXBP6, KDM1B, RNF180, XRN1, RALGAPB, ZBTB21, PRSS35, ETV1, LMBRD2, NOD2, ZNF449, CEP152, UHMK1, SYNPO2, TULP4, TENM4, NETO2, FGF12, FCER1A, LCORL, CA5B, GCFC2, SARM1, KCNJ15, LMO3, FGF13, PDE11A, NEU3, MAPK4, TTBK2, BRWD3, KLF7, BPIFB1, RC3H2, STMND1, ARFGEF3, BCL2, COL12A1, MICU3, GPR183, SELENOI, ROPN1, DNAJB13, PDE10A, PLCB1, ALDH1L2, ZNF713, SRL, PIP4P2, ADAM19, SCN7A, ZNF703, ADARB1, FOXRED2, CLOCK, USP45, LYSMD3, PARD6B, PJVK, LNPEP, CEP135, IYD, MSX2, ZDHHC2, TMEFF1, B3GALT6, SH2D2A, KSR1, MYLK3, MAGEL2, ZKSCAN8, AGL, ZNF319, ADAMTS6, TRMT9B, ADGB, FAT4, SPDYA, CYFIP2, LRRC8B, HSD17B13, NRCAM, F13A1, KITLG, EREG, MCF2, NAV2, UBXN10, CELSR1, PTPN4, ATRNL1, DCLK1, MAK, PIK3CD, KCP, DLEC1, PLXNC1, EPM2A, LEPR, NR3C2, NTRK3, TRPS1, CDS1, DOP1B, PIGA, CEP97, SETD1B, IKZF4, ADAMTS17, PPM1L, PDE3B, E2F3, TBC1D8B, OPHN1, PIKFYVE, KRT9, PRKG1, CEP128, ZKSCAN4, ZNF805, ATP7A, PLCL1, PTAR1, MMGT1, TADA2B, ERI2, ZDHHC23, ZBTB41, CASZ1, AAK1, CD96, SLC26A7, SP4

Column: 40104_2024_1083_MOESM6_ESM.xlsx-miRWalk_GO_BP_Cats_up_ET_day18-Unnamed_8
Genes (299): GPRIN2, SDS, DYRK4, MYB, ODAD2, KCNAB3, GPR183, PGM2L1, YOD1, DOCK8, SMAD9, PPIL6, RARB, TNRC6C, IL18R1, ZNF782, PSD, NEXN, TESK2, IYD, PTPN14, TAF4B, RGMA, CPN1, SSUH2, SLC41A2, HK2, TTC29, DIP2A, AKAP4, TMEM201, PIK3CD, GDPD2, RET, CEMIP, CACNA1C, ITK, SLAMF8, PLCB1, LRRC8B, PTPDC1, NIPAL1, COL26A1, ATAD5, PDPK1, NGF, GCFC2, IGDCC4, USP2, MEGF10, ADARB1, TGFA, ZFPM2, DNAH1, CACNA1A, FCER1A, ZNF827, SOBP, MBP, THEMIS2, SLC7A1, L1CAM, AFF3, RASGRP2, MKX, FOXN2, GJB5, ABL2, HR, ZBBX, TSHZ2, ARHGEF10, ATP8A2, PLP1, ADRA2B, ZNF404, MAML2, ZNF10, CEP135, ZBTB14, AUNIP, SPAG1, CDS1, PTPN7, RCOR2, TMIE, CERKL, STEAP4, GADD45G, PACRG, ZBTB21, HYAL3, AMHR2, ZNF512B, FOXO3, PHF19, SLC46A2, NEU3, LZTS1, SAMD11, CYFIP2, TRUB1, ODAD3, FBXL7, SUSD2, TRAM2, ZNF684, SMCR8, SNX30, IGSF9, RABIF, LDLRAD3, NRP2, PCDHAC2, SKA3, CD109, SKA1, REL, IKZF2, MIGA1, ERN1, POF1B, MXRA5, FGFR1, COL12A1, SSC5D, RIPOR2, ADAMTS13, SLC25A48, HVCN1, ZNF529, ZPBP2, SOX10, SLC38A4, TADA2B, AEN, EPM2A, PLXNA1, ALPK3, SLC38A3, ARHGAP44, PARS2, SLCO2A1, KCNIP2, PRSS16, AGL, STAC2, MTMR7, PTPN4, GPR63, ARHGAP28, MAP1B, CHST4, GRAMD2A, SSH1, SH3GL3, DOC2B, PPP1R26, SPEG, CFAP206, CRAMP1, TMCC2, JHY, GAPT, CBX2, LRFN5, KIAA1614, SULT6B1, DCDC1, DNAH11, EPHA4, TRIM6, AMOTL1, LCA5, PRDM5, TAF9B, TBC1D8B, PMEL, ZNF319, EXD3, FZD7, NETO2, SLC24A3, MAST4, CAP2, GULP1, RBM24, HECW2, FGF12, NDRG4, WIPF2, DNAH5, TANC2, SLC16A2, MAPK10, NUDT6, ASB16, ADAMTSL2, EREG, FAR2, MAP3K15, RTN2, PPM1J, PLIN1, NOTCH1, SETD7, HHAT, CLDN11, TMC5, LRRK2, ITPR3, SPEF2, WDPCP, BRME1, DOCK2, RNFT2, SLC16A14, PLXNC1, ZBED4, ARAP2, SPAG17, CELSR1, ARHGAP23, PHACTR1, EXPH5, SYNPO, ALOX12B, SLC29A4, CFAP221, CDHR3, COL4A3, SNCAIP, KCNN3, CERS6, LRP4, ZDHHC2, DBF4B, CNTNAP1, ZDHHC23, CREB5, CYP26A1, LOX, B3GALT2, SLC2A6, H6PD, COX4I2, ZFAT, CAMKK2, RADX, OLFML2A, ESR2, GUCY1A2, B3GNT4, MCM8, NTN1, SP4, GLI2, CEP152, LUZP1, ANO1, FAM168A, CD5, LHFPL3, PRKAG3, TDRP, ARHGEF38, BHMT2, IQUB, TRIM59, TSPEAR, TMTC3, DAO, SLITRK2, ZNF449, ZFPM1, PER2, ASB13, SRL, DIXDC1, SLC6A4, FOLH1, DHX33, CRISPLD1, ANKFN1, PIGA, BBS10, SLC2A9, CECR2, IQSEC2, EFNB2, UPK1A, SLA2, MSRB3, CLEC4A, PVRIG, KIRREL1, WDR7, ZBTB6, FAIM2

Column: 40104_2024_1083_MOESM7_ESM.xlsx-cor_D18_ET_EET_smallRNA_cor_D18-Unnamed_2
Genes (210): TMEM218, RPS18, MAGEF1, RTCB, AP3S1, RND2, MGST1, HSP90AB1, JARID2, MRPL48, NECAP1, GCDH, PTPRA, LSM1, GCLC, SUPT3H, WDR55, FANCA, PURB, SCAMP1, BRPF3, NDUFS1, METTL5, C2CD3, VAPA, MINDY3, LSM14A, SPC25, TRIM2, NUFIP2, CREG1, EIF4G2, MAPRE1, NCBP2, SFMBT2, MYO9B, CCNJ, LAMA1, F5, WDFY1, TEAD2, GSKIP, INTS4, RASGRP2, PARPBP, COG6, STEEP1, ZFYVE27, PARP6, UPF3B, VMA22, HBS1L, HYPK, PXK, TRIR, KCNK1, MTX1, RNF20, ATG3, GNA12, DDX5, SH3RF1, MAGI3, ASRGL1, LRRC51, DDX52, PIGK, C2CD2, SERPINB1, RMND1, MRPS22, GALT, HDAC5, ITFG2, LCORL, CYSTM1, RASGRF2, PTPN12, NOL7, GOLGA1, ANGEL1, DMAC1, COPS2, TMEM258, ANAPC15, AIG1, CNIH1, TYW5, PLEKHH3, SYNE2, PTRH2, DLGAP5, SPIRE1, OGFOD1, SEPTIN5, ARID3B, SLC35F5, APEX1, ARL2, AMIGO2, TRAPPC4, GTSF1, NDUFA8, CCNY, RAPGEF1, DENND2A, DCPH1, HK2, EXOSC1, RPL27A, PMEL, VHL, DAB2IP, NFE2, ATAD2B, FGGY, TBC1D20, PSMD14, SCP2, IKBKE, BAZ2A, VPS53, WBP4, SRM, IRF2BP2, LHPP, HMGXB3, XYLB, IQSEC1, CDC50B, EMG1, SPTLC1, HMGN1, EIF4ENIF1, GOLIM4, KLC4, RIOK3, RPS5, USP20, KBTBD4, NDC80, CEP152, NDUFB9, RAB12, MTERF1, SHLD3, DOCK1, SLC5A5, IDH3B, FBXO34, MINDY1, TET1, AMMECR1L, DCBLD1, GRWD1, EFCAB7, VSTM4, CHCHD7, KXD1, COLEC12, AFDN, TOB1, SNU13, RNPS1, SUPT20H, TPX2, ATP6V0A1, SLC40A1, CDC42SE2, TMED3, KLHDC10, HMGCR, ZWILCH, B4GALT4, NQO2, ARHGAP10, ZC3H15, DMPK, TEP1, TTC1, GOLGA7, DHX9, POLE3, ASF1B, PLIN2, KCMF1, ETF1, FBL, CLK4, USP7, GGA1, CHIC1, STAMBP, DBT, HELB, ZFC3H1, PDZD11, RMDN3, CERS3, ARID3A, HSBP1, MRPS5, CCSAP, EIF1AD, TIMM23, TPPP3, WNT6, NPC2, MNAT1, GNG2

Column: 40104_2024_1083_MOESM8_ESM.xlsx-cor_D18_ET_CAR_smallRNA_cor_D18-Unnamed_2
Genes (154): PRRT1, CDH13, GUCY1A1, NOP56, ST3GAL2, ACTN4, APOLD1, ADAMTS4, SYVN1, PITPNM2, RERGL, FAAP100, KLF11, NT5DC1, TLE3, TAF12, LTBP3, DOLPP1, CTTN, RTCB, TSHZ1, RNF144B, TRIM52, NUCB2, FSTL1, BACE2, PARP3, ZCRB1, CAPN1, TONSL, RIC8A, NUP93, TACR3, SYNGR1, POGLUT2, SORBS3, SLC5A11, RBFA, MAP3K4, ENG, FBXL18, WWOX, NSMF, ZNF202, PLBD2, NR2F1, CC2D1B, FOXF1, EXOSC8, SLC60A1, CD83, SEMA6C, MAPKAPK3, MAP4K1, LIMK2, CBY1, LAMA5, ATP13A1, FANCI, SYMPK, ALG1, ZNF777, TCEA2, SELP, ACTA2, LZTR1, HSD17B11, BMP6, TYRO3, TEAD2, SLC9A5, MTERF3, ACAP3, WHR1, GPATCH3, TMEM176A, TMEM171, HSP90AA1, CNDP2, MYL9, FASTKD5, MBD2, TRIM7, CLEC10A, FBP1, FBXO36, UBE2O, FAM221A, ACYP2, SLAIN1, SNX25, SND1, FBXL14, BMS1, KDELR3, PPP1R13L, EIF3B, IFIT3, LAPTM5, OGFOD2, CENPV, COX7A2L, PRKAA2, TK1, HADHA, B3GNT6, LIPE, MARCHF9, CUX1, SDCBP2, POMT2, OGFOD3, SLC44A2, KLHDC8B, DPH3, LMCD1, SURF4, GNPAT, FARP2, SEPTIN10, ROR2, MOB3C, ECPAS, RGMA, ARL8A, ITPKC, ARHGEF25, BCL2L13, PGRMC1, CUL2, SPSB3, CD3E, IL18BP, SLC25A25, ST8SIA4, SLC48A1, DIMT1, STX5, ARSI, MICALL1, DRC1, ARHGEF4, RAB22A, STIM1, MMP11, TCTN2, COQ3, SIRT6, LRSAM1, DDX59, TPM1, CUTC, UBLCP1, GFRA2

Column: 40104_2024_1083_MOESM9_ESM.xlsx-cor_D18_ET_ICAR_smallRNA_cor_D1-Unnamed_2
Genes (138): ST6GALNAC6, DYRK3, CLDN15, ELL3, FAM161A, TMEM54, TPX2, ADPRH, ZNRF2, ACTR8, MAD1L1, TSPAN17, MKRN2, RND2, STX1A, GGT7, SLC25A26, RASL12, CCL11, S1PR2, TFEC, STYX, PHF23, EIF3H, KRT14, IRAG1, ALS2CL, STX18, DNM1, AGER, SNX17, SPATA24, HOOK2, ARHGAP45, GPLD1, SNUPN, DNTTIP1, MIMS2, NR5A2, GPHRA, NET1, ERP44, TMCO4, ATG12, KLHL42, CCT4, SPIRE2, CLIC5, NDST1, PGAM5, ACE, SLC6A20, TMEM8B, IL12A, TGFBI, ACTG1, A2M, GTF2H2, KCNE4, POLR2M, TNMD, PRDX3, IDO1, TTF1, IRAK2, LYSMD2, RTN4IP1, OGG1, TMEM86B, IL16, HAS3, NDRG1, ATRAID, ASGR2, ZBTB5, EPCAM, PWWP2B, DNAI2, BPGM, GRWD1, NRG1, FNDC5, BICC1, SLC66A1, SF3B2, ACOT8, XRRA1, FEN1, PIM3, GRAMD4, STMN2, CCDC174, RFX1, FGF1, TSPAN15, OXNAD1, SPINDOC, FAP, NDUFB2, CD4, CALB1, HENMT1, DRC4, ECPAS, CYP1A1, DPP3, C1QL2, GGT6, DNAJC19, PPIC, CADM4, ECM1, CXCL16, CSRNP2, RFTN1, SMIM7, TONSL, ILDR1, ARHGAP15, WDR81, PRPF40B, SLC49A4, FARSB, GAS2L2, TAF12, IDH3B, HGH1, N4BP3, COQ8A, LYSMD4, CHCHD3, DTWD1, TMEM45B, PPP1R3C, ABCD1, KCNN2, NXPE3, NRROS
